Paper: PMC8786797
Gene lists read by software from the paper's tables and supplementary files (Rummagene). Names were converted to human gene symbols, whatever the organism studied; row order is not kept.

Column: Data_Sheet_1.docx-2-Proteins
Caption: to β-actin and calculated by 2−ΔΔCt method. Primers used in qPCR are listed in **Supplementary Table 1**  Click here for additional data file
Genes (15): ATP1B1 ATP2B1 ATP5F1E ATP6V1C1 CPT1A IDO2 LDLR MAOB NDUFA7 NDUFB7 NDUFS4 PCK2 SDHD SLC2A2 UQCRQ
